Source: Rummagene, which extracts columns of genes from supplementary tables. Genes are given as human symbols even where the study used another organism, and not in the table's order.

Genes (9): C11orf96, CXCL3, CXCL2, CCL20, G0S2, NR4A1, CXCL8, IL6, ATF3
Column: v1.xml-Table_3-Unnamed_1

Paper: PMC4698803
